Source: Rummagene, which extracts columns of genes from supplementary tables. Genes are given as human symbols even where the study used another organism, and not in the table's order.

Genes (17): HTR1A HTR1B HTR1D HTR1E HTR1F HTR2A HTR2B HTR2C HTR3A HTR3B HTR3C HTR3D HTR3E HTR4 HTR5A HTR6 HTR7
Column: jci-135-183544-s277.xlsx-Sup_4A-Unnamed_0

Paper: PMC11996869
